Source: Rummagene, which extracts columns of genes from supplementary tables. Genes are given as human symbols even where the study used another organism, and not in the table's order.

Genes (7): CCN2, COL1A1, COL3A1, GAPDH, MYH7, NPPA, NPPB
Column: OMCL2023-4015199.nxml--Gene_name
Caption: before calculating the relative fold change. Primers used for the experiment are shown in **Table 1**  Primers used in this studyGAPDHNPPANPPBMYH7TgfbCCN2COL1A1COL3A1

Paper: PMC9897919
